Gene lists read by software from the paper's tables and supplementary files (Rummagene). Names were converted to human gene symbols, whatever the organism studied; row order is not kept.

Genes (129): PRDM8, SMARCC2, PKD2, NAP1L3, ARID4B, BAZ1A, PDE4DIP, MSL1, CHTF8, APC, MAPK3, ARID1B, CHD4, ANKHD1, HMGB1, PHF20L1, KDM1A, TDRD3, HMGB2, AXIN2, SMARCA4, CDT1, CREBBP, PRDM6, ARID2, SUPT6H, KDM1B, CDC25B, KDM2A, UBN2, PCNT, APC2, ESPL1, KMT5A, KMT2B, INO80, ALMS1, BRD3, PRDM16, SUPT20H, PLA2G2D, ASXL2, PAK1, DDX11, HDAC5, KMT2D, ING3, NAA16, CENPB, KAT6A, SET, TUBGCP3, UHRF1, MBD1, PDZD7, BICDL2, EP400, SGO2, TNRC6B, MAP7D3, NIPBL, BAZ1B, TDRD6, CHD8, NEURL4, TSPYL2, MYBBP1A, SIK2, ANKS6, ATXN7L1, CEP152, NCOA3, CXXC1, ARHGEF10, SLAIN1, NPM1, CHD3, SYNE2, KMT2C, ARID1A, TAF4, SLAIN2, HMGB3, CCSAP, SYNE3, CARM1, EVC2, SALL2, PAXIP1, ARHGEF10L, ATXN7, BPTF, BRDT, CEP250, MBD2, TOP2B, KAT2B, KDM6B, KIZ, HMGXB4, NAV1, YY1, H1-3, KDM3B, PCDH15, BICDL1, PPP2R3B, MECP2, EZH2, SAP30, CHAF1A, KMT2A, NAP1L5, GADD45B, COMMD3, ANKRD17, SMARCA2, TNRC6A, DDX4, TNRC6C, MPHOSPH8, DYNC1H1, BRD9, PHC1, CHD1, WTIP, NFRKB, SETD1B, CHD7
Column: 12864_2026_13118_MOESM8_ESM.xlsx-03036_Chromosome_and_associated-Unnamed_0

Genes (125): TUBGCP3, APC2, SETD1B, MAPK3, CREBBP, ARID1A, SAP30, NPM1, ARID4B, CCDC102A, YY1, CHD1, SLAIN2, KAT6A, MBD1, CXXC1, BRCA2, BRDT, KMT2D, MBD2, SMARCC2, SLAIN1, CHD8, APC, KMT2B, TNRC6B, PDE4DIP, SPAG1, BAZ1A, PCDH15, NAP1L3, PAXIP1, SIRT1, SMARCA2, KMT2C, NIPBL, BRD9, CARM1, KDM1A, KAT6B, CHD7, TTK, SALL2, SETD6, MECP2, TSPYL2, PHF20L1, NPM2, KAT2B, KDM6B, PRDM16, ING3, SYNE2, BRD3, SYNE3, ARID2, NCOA3, TOP2B, WTIP, PDZD7, HDAC5, DDX11, SALL3, SMARCA4, TDRD3, HMGB2, SUDS3, TNRC6A, UBN2, PKD2, KDM3B, NFRKB, ANKRD11, INO80, PRDM8, NEURL4, PHC1, PAK1, SUPT6H, HMGXB4, PRDM6, HMGB1, RPGR, ANKRD17, EZH2, ATXN7L1, NAV1, NAA16, ANKS6, CTNNBL1, MSL1, AXIN2, ANKHD1, BAZ1B, HCFC1, ATXN7, ARID1B, CHD3, HMGB3, MYBBP1A, CCSAP, CHTF8, TAF4, KMT5A, KDM2A, COMMD3, PCNT, ALMS1, SGO2, KMT2A, BRD4, NAP1L5, TDRD6, CEP250, DDX4, PLA2G10, BPTF, TNRC6C, BICDL2, CENPB, ASXL2, ARHGEF10L, SUPT20H, CHD4, RCOR1
Column: 12864_2026_13118_MOESM8_ESM.xlsx-03036_Chromosome_and_associated-Supplementary_Table_S8_KEGG_Orthology_KO_statistics_for_the_four_core_enriched_pathways

Genes (110): KDM3B, PKD2, ING3, CHD7, HMGB2, ANKHD1, CENPB, CHD1, MAPK1, SGO2, CHD8, CHD4, ANKRD17, INO80, NAP1L5, SETD2, ARID4B, ARHGEF10L, PHF2, FBF1, TNRC6B, ATXN7L1, ESPL1, PDE4DIP, NIPBL, KMT2A, SUPT20H, CDAN1, TDRD6, KDM6B, MECP2, NAA16, BICDL2, CEP152, HMGB3, TNRC6A, H1-3, TUBGCP3, SLAIN2, BAZ1A, SMARCC2, SALL2, SYNE2, PCDH15, SUPT6H, ASXL2, BAZ1B, TSPYL2, SYNE3, TAF4, DDX4, BRD9, KDM6A, TDRD3, KMT2D, KAT2B, CXXC1, ALMS1, HDAC5, CREBBP, KDM2A, ARID1A, NAV1, TNRC6C, AXIN2, UBN2, PDZD7, APC, ANKRD11, TOP2B, PRDM8, PHF20L1, IFT54, SPAG1, SAP30, DYNC1H1, PAXIP1, AEBP2, SETD1B, SMARCA2, SMARCA4, KAT6A, PAK1, ARID2, EZH2, KMT2C, HMGXB4, KDM1A, MSL1, SIK2, CHD3, PHC1, NFRKB, MPHOSPH8, PRDM16, CEP250, UHRF1, APC2, KMT2B, ASH1L, BRDT, PLA2G10, BPTF, PCNT, NCOA3, NAP1L3, NPM1, PRDM6, BRD3, ATXN7
Column: 12864_2026_13118_MOESM8_ESM.xlsx-03036_Chromosome_and_associated-Unnamed_2

Genes (123): BRD3, SMARCA2, CEP350, MBD2, SIK2, MAPK1, PRDM8, HMGB2, SUPT20H, TUBGCP3, APC, YY1, MYBBP1A, CREBBP, ARID4B, ANKRD11, KDM6B, ING3, CHD8, BAZ1B, ALMS1, H1-3, TNRC6C, DDX4, DYNC1H1, TDRD6, SYNE3, CENPB, ATXN7L1, DDX11, KMT2A, SGO2, SPAG1, ANKHD1, UHRF1, PDE4DIP, NAA16, PAK1, PAXIP1, CXXC1, CHD7, BICDL2, CHD4, NIPBL, KMT2B, AXIN2, INCENP, UBN2, HMGXB4, KMT2C, SLAIN1, ARID1B, PPP2R3B, CHD3, ASXL2, NAV1, PDZD7, IFT25, WTIP, TOP2B, ARHGEF10L, SETD1B, SUPT6H, CDT1, APC2, KAT2B, PCNT, INO80, ANKRD17, SALL3, CARM1, CEP250, EZH2, KDM1A, KDM4D, ANKS6, TNRC6B, SYNE2, NPM1, TDRD3, BRD9, BRDT, MECP2, HDAC5, BPTF, ARID2, PCDH15, SAP30, HMGB1, PRDM6, TSPYL2, ARID1A, NAP1L3, RCOR1, NCOA3, SLAIN2, MAPK3, ATXN7, HMGB3, CHD1, SMARCA4, CCSAP, PCDHAC2, CEP152, SALL2, MSL1, KMT2D, PHF20L1, TNRC6A, KDM2A, TAF4, NAP1L5, BAZ1A, PKD2, KDM4B, MPHOSPH8, SMARCC2, KDM3B, KMT5A, AEBP2, NFRKB, PRDM16, PHC1
Column: 12864_2026_13118_MOESM8_ESM.xlsx-03036_Chromosome_and_associated-Unnamed_3

Genes (123): IFT54, DOCK4, ARID4B, KDM4D, HDAC5, CREBBP, KMT2A, CENPB, SIK2, PHF20L1, EP400, UBN2, BAZ1A, SMARCC2, TAF4, PDE4DIP, PRDM8, MBD2, NCOA6, CXXC1, ING3, CEP250, NIPBL, NFRKB, TAF5L, APC, TNRC6B, PKD2, CEP41, DDX4, ALMS1, EZH2, WDHD1, TOP2B, SAP30, KAT6A, BBS9, TNRC6C, SMARCA2, TSPYL2, AEBP2, INO80, CHD8, TTK, WDR62, DYNC1H1, CEP152, NAV1, HMGB2, SLAIN2, SYNE3, KMT5A, SET, YY1, ERI3, ARID1A, CEP72, NPM1, TNRC6A, NUP205, PHC1, ASXL3, SGO2, KDM1A, KAT2B, SETD1B, SUDS3, SPAG1, BRDT, KMT5C, TUBGCP3, MYBBP1A, ANKRD11, HMGXB4, BRD3, KMT2C, OGT, CHD4, CHTF8, KMT2D, CDT1, ATXN7, NAP1L5, CHD3, ARID2, PRDM16, PCNT, KDM3B, SUPT6H, WTIP, ARID1B, SALL2, SLAIN1, MSL1, ANKHD1, NAP1L3, TDRD6, PCDH15, AXIN2, BRD2, BICDL2, ASXL2, DDX11, KMT2B, PRDM6, PLA2G10, BPTF, CHD1, SYNE2, PAXIP1, RCOR1, NAA16, HMGB1, SUPT20H, MAPK3, PDZD7, TDRD3, PAK1, ATXN7L1, BRD9, SMARCA4, CCSAP, NCAPG2
Column: 12864_2026_13118_MOESM8_ESM.xlsx-03036_Chromosome_and_associated-Unnamed_4

Genes (118): KMT2A, SAP30, UBN2, CHD8, NPM1, UHRF1, MSL1, NIPBL, ARID1A, ALMS1, ANKRD17, PDZD7, MBD2, MAPK3, SPAG1, WDR62, PKD2, KDM6B, DYNC1H1, HDAC5, EP400, CREBBP, CTNNBL1, PDE4DIP, AXIN2, ATXN7, PHC1, NAA16, INO80, IFT54, KDM1A, SMARCA4, TUBGCP3, BPTF, HMGB1, SYNE2, ANKHD1, NAV1, KMT5C, HMGXB4, NCOA3, HMGB2, CHD1, SUDS3, KMT2D, KMT5A, ANKRD11, YY1, DDX4, AEBP2, BAZ1A, PRDM6, SUPT20H, CDT1, DZIP1, CEP250, KAT6A, TDRD3, ARID2, KAT2B, TAF4, BICDL2, WTIP, PAK1, BRDT, CENPB, CCSAP, CHD4, APC, BRD9, ASXL2, KMT2B, TTK, SIK2, SETD6, CEP152, CHD7, CXXC1, SALL2, PLA2G10, RCOR1, ING3, KDM2A, HMGB3, MYBBP1A, APC2, ARID1B, TSPYL2, TOP2B, WDHD1, CHD3, EZH2, PHF20L1, CEP43, ARID4B, SMARCC2, BRD3, NAP1L5, SUPT6H, PCNT, TDRD6, TNRC6B, PRDM16, PAXIP1, KDM3B, SLAIN1, SETD1B, SYNE3, TNRC6A, PCDH15, SLAIN2, DDX11, ARHGEF10L, NFRKB, PRDM8, TNRC6C, KMT2C, SGO2
Column: 12864_2026_13118_MOESM8_ESM.xlsx-03036_Chromosome_and_associated-Unnamed_5

Genes (123): HMGB1, H1-4, ARID2, ARID1A, CEP170B, KMT2C, HDAC5, CEP152, BRD3, TSPYL2, INO80, NFRKB, PLA2G10, PDZD7, PRDM16, CHD7, SALL2, APC, KAT6A, ARID4B, KAT2B, ALMS1, PHC1, MLLT3, ATXN7L1, FBF1, ANKRD11, NCOA3, TDRD3, PAK1, TNRC6B, CEP250, CCSAP, NAP1L3, UBN2, KDM6A, CENPB, WDHD1, NCOA6, BRDT, TOP2B, KMT5A, IFT54, EP300, CHD8, MBD2, SETD1B, SMARCA4, NPM1, TUBGCP3, UHRF1, SAP30, BAZ1A, SMARCA2, CHD1, SPAG1, BPTF, YY2, ANKHD1, SUPT20H, TTK, YY1, SIK2, MSL1, SYNE2, BAZ1B, TAF4, ASXL2, ARID1B, PRDM6, KMT2D, PHF20L1, PCNT, WTIP, SLAIN1, BRD9, ANKS6, KDM6B, CHD3, SMARCC2, NIPBL, NAV1, ING3, SET, HMGXB4, TNRC6C, AXIN2, CDT1, ANKRD17, DYNC1H1, MAPK3, CREBBP, PPP2R3B, KDM2A, PKD2, CHD4, ATXN7, SUPT6H, PAXIP1, AEBP2, NPM2, DDX11, KMT2B, KDM3B, NAP1L5, KMT2A, CCDC61, SGO2, HMGB3, APC2, CXXC1, DDX4, TNRC6A, NAA16, HMGB2, TDRD6, CHTF8, PCDH15, EZH2, SLAIN2, BICDL2, MECP2, SYNE3
Column: 12864_2026_13118_MOESM8_ESM.xlsx-03036_Chromosome_and_associated-Unnamed_6

Genes (129): NPM2, ARHGEF10L, KDM6A, CHD3, PDZD7, PAXIP1, NAP1L3, PAK1, CCDC61, NAP1L1, PCNT, IFT54, KDM4B, SMARCA4, BAZ1B, NPM1, SAP30, ARID4B, SMARCA2, KDM2A, PCDH15, TUBGCP3, KAT6A, BPTF, KMT5A, CHD8, FBF1, SETD1B, NFRKB, AXIN2, KMT2A, EP300, ARID1B, DMAP1, NAP1L5, CHD1, AEBP2, SMARCC2, DYNC1H1, TSPYL2, ASXL2, KDM3B, BICDL2, CCSAP, DDX4, MBD1, ANKRD11, SIK2, HMGB2, NCOA6, SLAIN1, HMGB3, CLIP1, ANKHD1, PRDM6, BRD9, ING3, BRD3, ATXN7, HMGB1, UHRF1, BRD4, PLA2G10, CEP152, SALL2, CHTF8, CHD7, MAPK3, BRDT, TNRC6A, SUPT6H, H1-1, ATXN7L1, CEP250, UBN2, BAZ1A, PRDM2, YY1, SLAIN2, HDAC5, TTK, SUPT20H, SGO2, NAA16, INO80, ESPL1, MYBBP1A, CENPB, ANKS6, TDRD6, EZH2, PHF20L1, APC2, KMT2C, KMT2B, PRDM16, TNRC6C, KAT2B, NIPBL, DDX11, APC, ARID2, XRN1, CHD4, SYNE2, TDRD3, TOP2B, WDHD1, TAF4, ARID1A, CDT1, MBD2, KMT2D, SPAG1, SYNE3, ANKRD17, TNRC6B, ALMS1, PHC1, CXXC1, PKD2, HMGXB4, CREBBP, NAV1, MECP2, MSL1, KDM6B, RTN1, WTIP
Column: 12864_2026_13118_MOESM8_ESM.xlsx-03036_Chromosome_and_associated-Unnamed_7

Genes (117): SUDS3, CHD4, DDX11, MSL1, NAA16, KMT5A, SPAG1, KMT2B, CCSAP, KDM3B, HDAC5, SMARCA2, SGO2, BRCA2, CENPB, CHD8, TAF4, ARID4B, TNRC6B, ARID1A, KAT6A, SYNE3, KAT6B, KDM2A, TUBGCP3, MBD1, SUPT20H, ARID1B, SLAIN1, BAZ1A, CHD7, AEBP2, INO80, PHF20L1, NEURL4, BRPF1, PCDH15, ASXL2, NCOA6, PHC1, NPM1, KMT2A, CREBBP, HMGXB4, UBN2, ANKS6, PKD2, CHD3, CEP250, NPM2, PRDM6, MECP2, KAT2B, NAP1L3, TDRD6, TNRC6C, ANKHD1, DDX4, NIPBL, SYNE2, PRDM8, CDT1, BRDT, ANKRD17, SALL2, SMARCC2, WTIP, BICDL2, PCNT, KMT2D, MBD2, PLA2G10, SMARCA4, ATXN7L1, DYNC1H1, PRDM16, TDRD3, CHD1, HMGB2, ARID2, PDE4DIP, NAP1L5, PAXIP1, CC2D2A, BRD9, SUPT6H, NFRKB, ALMS1, EZH2, APC2, MAPK3, CENPQ, APC, BRD4, NAV1, KDM6B, ARHGEF10L, UHRF1, KMT2C, ING3, TNRC6A, HMGB1, HCFC1, YY1, CXXC1, SLAIN2, ANKRD11, TOP2B, SETD1B, HMGB3, BPTF, TTK, BAZ1B, ATXN7, AXIN2, PAK1, TSPYL2
Column: 12864_2026_13118_MOESM8_ESM.xlsx-03036_Chromosome_and_associated-Unnamed_8

Genes (115): SGO2, BRD9, PDZD7, CCDC102A, ATXN7, SLAIN2, RCOR1, CHD7, AEBP2, KAT6A, SLAIN1, UBN2, PCNT, KMT2A, SMARCC2, H1-3, NFRKB, TTK, CTNNBL1, PCDH15, SALL2, CHD8, NIPBL, WTIP, PDE4DIP, ARID2, HMGB1, TDRD3, KDM2A, SYNE3, TNRC6A, BICDL2, NCOA3, TDRD6, KPNB1, ANKRD17, CXXC1, BAZ1B, CEP250, KDM6B, SPAG1, PAK1, BPTF, KMT2C, CHD1, KMT2B, ARID1B, ARID1A, BRD3, PHC1, BRCA2, SMARCA4, DDX4, NAA16, MSL1, DDX11, PRDM16, CENPB, PRDM6, ARID4B, NPM2, SMARCA2, HMGB2, SETD1B, MAPK3, AXIN2, ANKHD1, KDM3B, CDT1, SUPT6H, TNRC6C, TAF4, KAT6B, ARHGEF10L, ASXL2, TNRC6B, PAXIP1, PHF20L1, YY1, APC2, BRDT, MBD1, HMGXB4, MBD2, NAV1, NAP1L5, KAT2B, SUPT20H, NCOA6, ATXN7L1, PKD2, PRDM8, INO80, ANKS6, NPM1, ALMS1, CHD3, KMT2D, CREBBP, ANKRD11, EZH2, CHD4, NEURL4, UHRF1, DYNC1H1, TOP2B, APC, PLA2G10, BAZ1A, TUBGCP3, ING3, SYNE2, CHTF8, HDAC5, KMT5A
Column: 12864_2026_13118_MOESM8_ESM.xlsx-03036_Chromosome_and_associated-Unnamed_9

Genes (120): SUDS3, PHF20L1, MECP2, PAXIP1, KMT2A, UHRF1, WTIP, TNRC6A, HMGXB4, BRSK2, NCOA3, CHD1, BRD3, TNRC6C, HDAC5, TOP2B, CHD4, UBN2, NAP1L3, SET, PAK1, PLA2G10, DDX4, CDT1, PRDM16, TDRD6, SMARCA2, TSPYL2, TDRD3, PKD2, PRDM8, RCOR1, CEP250, TTK, CCSAP, EP400, DOCK4, ATXN7L1, KMT2C, KAT2B, BRCA2, YY1, PCDH15, MBD1, FTCD, INO80, CENPB, KAT6A, PRDM6, HMGB1, ANKHD1, APC2, SUPT20H, BRD9, PDE4DIP, ANKS6, NAA16, ANKRD17, SMARCA4, KDM3B, KAT6B, ATXN7, HMGB2, ANKRD11, APC, MAPK3, SIK2, SUPT6H, CHD7, ARID1B, EZH2, SYNE2, CXXC1, CHD8, CEP170, KDM2A, BICDL2, TUBGCP3, PHC1, ARID4B, NUCLEOLIN, NPM1, SALL2, NIPBL, SETD1B, MBD2, BAZ1A, SYNE3, ING3, TNRC6B, NFRKB, ARID2, NPM2, MSL1, KMT2D, OAZ1, CHD3, DYNC1H1, BAZ1B, ARHGEF10L, SPAG1, SGO2, ALMS1, KMT2B, ARID1A, HMGB3, AXIN2, SLAIN1, DDX11, AEBP2, CREBBP, KDM6B, KMT5A, BPTF, TAF4, ASXL2, NAP1L5, BRDT, RAN, HCFC1
Column: 12864_2026_13118_MOESM8_ESM.xlsx-03036_Chromosome_and_associated-Unnamed_10

Genes (117): EP400, ING3, KAT2B, HMGB1, BRCA2, PLA2G10, MECP2, CHD8, UHRF1, ANKRD11, BPTF, NAA16, NPM1, HMGB2, ATXN7L1, PAK1, ARID2, TNRC6B, CCDC102A, KMT2A, ASXL2, TTK, YY1, KAT6B, APC, BRD9, HDAC5, DDX4, PRDM8, MAPK3, CHTF8, KAT6A, ANKRD17, CHD4, BAZ1A, SMARCA4, KDM3B, SMARCA2, AEBP2, DDX11, TDRD3, PHC1, PRDM16, TNRC6C, PCNT, NAV1, SLAIN1, CHD3, SLAIN2, NIPBL, ARID1A, SPAG1, ARID4B, NCOA6, RCOR1, DYNC1H1, KDM2A, BAZ1B, PKD2, KMT2C, EZH2, UBN2, NCOA3, PAXIP1, NAP1L3, CHD7, NFRKB, SGO2, TOP2B, MYBBP1A, SMARCC2, PPP2R5D, PRDM6, SALL2, KMT2B, CHD1, NUP43, PCDH15, CCSAP, CENPB, SUPT20H, KMT5A, PDZD7, HMGXB4, TDRD6, PDE4DIP, KPNB1, SYNE2, HCFC1, INO80, NEURL4, TAF4, NUCLEOLIN, ANKHD1, DCTN3, SETD1B, BRDT, TSPYL2, CREBBP, SYNE3, CXXC1, PHF20L1, SCMH1, CEP250, NAP1L5, TUBGCP3, MSL1, CDT1, SUPT6H, TNRC6A, BICDL2, APC2, ARHGEF10L, NPM2, KMT2D, MBD1, SMARCC1
Column: 12864_2026_13118_MOESM8_ESM.xlsx-03036_Chromosome_and_associated-Unnamed_11

Genes (115): PRDM8, PAK1, PRDM6, KMT2D, MSL1, PHC1, TOP2B, TUBGCP3, KDM2A, ASXL2, PHF20L1, ARID2, TNRC6C, KMT2A, SLAIN2, AEBP2, ALMS1, PDZD7, ARID1B, KAT6A, MAPK3, SETD1B, HMGXB4, CENPB, YY1, HMGB1, BAZ1A, KAT2B, HCFC1, NAP1L3, BAZ1B, ARID1A, TNRC6B, NIPBL, CXXC1, PRDM16, PCNT, ARID4B, HDAC5, CHD8, DDX11, NEURL4, SMARCA4, SUPT6H, APC, TNRC6A, TDRD3, ANKS6, AXIN2, KMT5A, ING3, NPM1, SALL2, CENPQ, NAA16, PCDH15, TDRD6, CREBBP, KDM6B, KDM3B, H1-3, KAT6B, SPAG1, NAV1, PDE4DIP, BRD9, TAF4, CTNNBL1, NAP1L5, APC2, NCOA3, TSPYL2, HMGB2, UBN2, SYNE2, CHD7, SMARCC2, BRDT, SMARCA2, ATXN7L1, RCOR1, KMT2C, ANKHD1, MECP2, CHD4, SGO2, CDT1, ATXN7, CHD3, NCOA6, BICDL2, BPTF, PLA2G10, DYNC1H1, NFRKB, SLAIN1, PAXIP1, CEP250, KPNB1, SYNE3, MBD1, BRCA2, CHD1, EZH2, HMGB3, PKD2, NPM2, WTIP, MBD2, TTK, KMT2B, INO80, DDX4, UHRF1, ANKRD17
Column: 12864_2026_13118_MOESM8_ESM.xlsx-03036_Chromosome_and_associated-Unnamed_12

Genes (185): EOMES, MAFA, POU3F2, POU6F2, ZIC3, PHOX2B, GATA6, BACH2, BARHL2, CEBPA, SIX4, MYC, HES5, RUNX3, SOX18, HES7, ZBTB4, NPAS1, ZFPM1, E4F1, TFAP4, RAX, FOXC1, CXXC4, HOXC12, FOXD1, POU3F3, EN2, OLIG3, KAT6A, YBX3, ZKSCAN4, KLF2, NR2F1, IRF9, FOXO1, JUN, IRF5, FOXB2, SOX10, OLIG1, ZBTB7A, ZBTB7C, HOXA9, MEOX2, BHLHA15, VAX1, ZFP90, CAMTA1, SOX3, UNCX, NFATC1, OLIG2, FOXA1, SHOX2, ZNF282, FOXL2, ZBTB8B, BHLHE22, RXRB, NKX1-1, EVX2, NR1H2, PRRX2, MEF2A, SOX11, PITX1, YY1, FOXE3, CREBBP, POU4F1, HOXA2, ZNF135, TWIST1, FOXD2, DBP, CIC, IRF2, ZFHX4, SHOX, SIX3, EMX2, BHLHE23, TBX4, AR, KLF16, WT1, POU3F1, FERD3L, NEUROD2, ZBTB8A, FOXE1, HAND2, SOX13, TBX2, ZFHX3, DMRT3, E2F3, LEF1, SOX1, SRF, ZKSCAN8, RFX1, HOXA1, ZIC2, CXXC1, GSX1, NEUROG1, ZIC5, GATA4, NKX2-5, ZNF777, KMT2B, TAL1, RERE, SOX2, KDM2A, TFEB, SP5, NKX3-2, PURB, SOX4, HOXA7, EMX1, SP9, PRDM8, TBX1, ZNF404, PRDM6, ASCL2, HOXD9, CDX2, NKX1-2, TSHZ1, NKX2-4, GBX2, NR2F2, MYCN, NKX6-1, ZNF316, ALX4, ARX, NFE2L1, MNX1, EGR1, NKX2-1, BCL11A, BCL11B, POU2F2, CUX2, XBP1, KMT2A, BCL3, NPAS3, SP8, GBX1, ZBTB22, RFX5, HIVEP2, PRDM16, NR1D1, FOXC2, MAF, NR4A3, TP73, E2F4, TFCP2, NFAT5, RAI1, SOX21, NHLH1, BARX1, TSHZ3, MAFB, ZFP92, SP4, ATOH8, HOXA13, ZBTB9, EN1, DMRT1, ZBTB40, FOXP4, ATOH1, MBD1
Column: 12864_2026_13118_MOESM8_ESM.xlsx-03000_Transcription_factors-Leopardus_geoffroyi

Genes (186): DMRT3, RFX6, ZNF135, EGR1, ZSCAN18, FOXE1, NR1H2, SOX2, MNX1, CIC, CEBPA, TBX2, FOXB2, GATA6, BCL11A, SRF, ZFHX4, FOXO1, TWIST1, FOXD2, BARX1, ZKSCAN4, FERD3L, KLF16, RBPJL, EMX1, YY1, DLX2, SP5, MEOX2, ZBTB22, HAND2, FOXL1, ZSCAN31, SOX11, FEV, SHOX, FOXP1, RERE, CDX1, CREBBP, KMT2A, LEF1, YBX3, JUN, BHLHE22, RAI1, TSHZ1, RAX, ZNF282, POU3F3, EN2, TBX4, EN1, HOXA13, XBP1, NHLH1, TCFL5, PITX1, FOXD4L1, EOMES, ZBTB8A, ZBTB4, GSC2, NKX1-2, TFAP4, NKX1-1, RB1, POU4F1, SIM2, SOX4, BHLHE23, NPAS3, POU3F1, GBX1, HOXA1, ALX4, SIX3, RUNX3, ZIC5, HOXC12, TFCP2, SOX21, SOX13, ZNF404, AR, MYCN, HOXD9, FOXD1, NR2F1, CXXC4, BCL11B, ZBTB8B, TBX1, NKX2-4, NKX2-1, ZBTB40, KLF1, SP9, E2F3, TFEB, GSX1, NR4A3, SOX10, ATOH1, NR2F2, ZBTB7A, NEUROD2, DMRT1, KLF2, ZBTB47, BARHL2, POU6F2, OLIG3, NEUROG1, CXXC1, HES7, LHX2, SIX4, EMX2, TP73, HOXA9, ZFHX3, FOXC1, ZNF652, IRF9, HOXA2, SOX1, NFAT5, ZNF316, E4F1, ARX, NPAS1, ZIC3, TSHZ3, NKX6-1, RXRB, ZNF777, UNCX, EVX2, NR1D1, GBX2, KAT6A, PURB, ZBTB9, KMT2B, HOXB3, MAFB, NKX2-5, POU3F2, ZIC2, POU2F2, FOXF2, E2F4, PRDM16, SOX18, MAF, VAX1, KAT6B, HOXA7, MESP2, HLX, PTF1A, ZFPM1, FOXE3, BACH2, OLIG2, FOXA1, RFX5, PRDM8, FOXL2, ASCL2, MBD1, ATOH8, OLIG1, SHOX2, BHLHE41, PRDM6, GATA4, ZSCAN12, ZFP90, MAFA, MYC, KDM2A, CUX2, MEF2A
Column: 12864_2026_13118_MOESM8_ESM.xlsx-03000_Transcription_factors-Neofelis_nebulosa

Genes (166): SIX3, RUNX3, DMRTB1, HOXD9, NHLH1, ZNF283, NKX2-4, TFCP2, KAT6A, SP4, EOMES, E4F1, NEUROD2, EN1, TP73, ZNF316, RAX, RC3H1, NPAS3, TBX2, SOX13, IRF5, CDX1, WT1, DMRT1, HES7, EMX2, PRDM6, NR1H2, GSC2, ASCL2, EVX2, SOX4, SIX4, ZBTB22, SIX5, HOXA9, TBX1, NKX2-1, ZBTB47, JUN, ATOH1, ABHD17A, HOXA2, ZNF777, TCF7L1, GBX2, FEV, FOXC1, SP8, CREBBP, AEBP2, CIC, CXXC1, ZFHX4, MEOX2, FOXE1, HOXD1, BACH2, SP9, ALX4, TSHZ3, TFEB, OLIG3, ZNF554, ZBTB8A, MNX1, ONECUT1, ATOH8, NFE2L3, HOXB3, NFE2L1, NR4A3, PRDM16, ARX, GATA4, NR1D1, MEF2A, PDX1, NR2F2, NKX1-2, ZKSCAN4, HOXA11, ZNF792, YBX3, RERE, HES5, ZNF135, POU3F2, FOXD2, SP5, HOXC12, ZBTB40, BCL11B, HAND2, POU6F2, FOXC2, ZKSCAN8, CEBPA, OLIG1, ZBTB7A, SOX1, NR2F6, MYC, SHOX, ZIC3, ZIC2, FERD3L, BCL11A, POU3F1, RUNX2, HOXA7, TFAP4, FOXL1, KDM2A, KMT2A, ZNF853, PRDM8, AR, EGR1, HOXA1, NKX6-1, EMX1, SP1, POU2F2, OLIG2, GBX1, GSX1, ZFHX3, ZBTB7B, ZBTB9, ZFP90, SHOX2, SOX2, RXRB, MAFB, SRF, BARHL2, NPAS1, FOXA1, RB1, MAFK, PURB, RAI1, BHLHE22, FOXD4L1, LEF1, NKX2-5, ZBTB4, TBX4, BARX1, NEUROG1, XBP1, FOXO1, TWIST1, E2F4, ZBTB7C, ZNF132, CREB3L3, NFAT5, DLX2, IRF9, RFX5, FOXG1, PITX1, KMT2B
Column: 12864_2026_13118_MOESM8_ESM.xlsx-03000_Transcription_factors-Herpailurus_yaguarondi

Genes (184): ZIC2, SIM2, KLF1, NR1D1, CXXC1, FERD3L, TBX1, NR2F1, ZBTB9, SHOX2, PITX1, NPAS3, LEF1, TFEB, ZIC5, HES7, ZFHX3, MAF, HEY1, HOXA2, OLIG2, POU4F1, BACH2, FOXP4, NPAS1, BHLHE41, TCFL5, POU3F3, CDX1, SP8, RERE, RAX, TSHZ3, ZNF404, GSC2, HOXA1, RFX1, PRDM6, POU6F2, ZBTB8A, CXXC4, FOXC1, SOX2, NKX2-1, NFIC, TWIST1, FOXB2, EMX2, BCL11B, BARHL2, TFCP2, GBX1, KLF2, MNX1, FOXD2, POU3F2, NKX1-1, SRF, RFX5, MEOX2, HES5, ZBTB47, SOX17, HAND2, ARX, SOX1, AHR, BARX1, NFE2L1, TLX1, FOXP1, ZBTB22, MAFB, SOX3, CUX1, ZFPM1, CDX2, IRF5, E4F1, MYCN, FOXA1, JUN, MYC, VAX1, HOXC12, AR, E2F4, SOX13, DLX2, ZBTB7B, CEBPA, DMRT1, IRF9, NR2F2, PRDM16, POU2F2, DMRT3, RC3H1, ZIC3, NR4A3, FOXO1, RB1, CREBBP, SIX3, SOX4, NR1H2, HOXA7, RAI1, KMT2B, FOXL2, PDX1, ATOH8, HOXD9, GATA4, BHLHE22, ZNF316, ZBTB7C, ZNF777, POU3F1, SIX4, ZBTB40, ZSCAN1, RXRB, NEUROD2, ZFHX4, DMRTB1, SOX10, TFAP4, NFAT5, HLX, FOXF2, SP5, SOX21, MEF2A, ESX1, SOX18, EMX1, EBF4, TBX2, KDM2A, HOXA9, HOXA13, NKX2-5, TEAD3, XBP1, FOXE3, KLF16, PRDM8, NHLH1, FOXE1, NKX6-1, MAFA, CIC, TP73, GBX2, FOXD1, RUNX3, EGR1, YBX3, E2F3, HOXB3, NKX1-2, NEUROG1, KMT2A, BCL11A, GSX1, ZBTB4, ASCL2, ZBTB7A, SHOX, CUX2, YY1, OLIG1, TBX4, PURB, EN1, NKX2-4, OLIG3, AEBP2, PTF1A, ZKSCAN4, FOXD4L1, EVX2, GATA6
Column: 12864_2026_13118_MOESM8_ESM.xlsx-03000_Transcription_factors-Acinonyx_jubatus

Genes (191): BCL11B, SHOX, ZBTB7A, PRDM16, NKX6-1, TSHZ3, CXXC1, RC3H1, ZKSCAN4, HOXA1, EVX2, KMT2B, ZNF132, SP9, ZNF316, SP8, TCFL5, ZIC2, FOXO1, CNOT4, GBX2, AR, CEBPA, GATA6, NFE2L1, ZBTB40, POU2F2, NR1H2, CREB3L2, BHLHE22, OLIG2, NR2F2, HOXA2, IRF9, MYC, ZFPM1, HOXA9, POU6F2, HOXB3, SRF, RFX5, FOXE1, POU3F2, ZNF777, ZNF786, ZBTB47, KMT2A, RAX, KLF14, NFE2L3, KLF2, NKX2-5, PDX1, SIX4, FOXL2, MEOX2, NKX2-1, BARHL2, DMRT3, HLX, NPAS3, MNX1, HOXA13, NKX3-2, POU4F1, MEF2A, LEF1, EOMES, RUNX3, NPAS1, PRDM6, ZSCAN31, TFEB, FOXL1, WT1, IRF5, NANOG, FOXD4L1, GSX1, RAI1, BARX1, FOXD2, HES7, NFAT5, YBX3, HOXD9, FOXC1, RB1, UNCX, SOX3, ZIC3, XBP1, ZNF227, GATA4, CUX2, SHOX2, BCL11A, NR4A3, AEBP2, AHR, MAFB, NR1D1, EGR1, ZFHX4, ASCL2, FOXA1, SOX13, ZNF425, FOXP1, NEUROG1, SOX10, FOXB2, RXRB, SOX21, DMRT1, TBX1, NEUROD2, CAMTA2, ZNF398, BHLHE23, ZNF444, BACH2, CREBBP, POU3F1, JUN, FERD3L, ATOH8, CDX1, MAFA, PITX1, PRDM8, SOX1, ZNF853, FOXF2, SIX3, PHOX2B, EMX1, TBX2, ETV1, RFX1, ZNF135, MAF, TFCP2, CXXC4, PTF1A, TFAP4, SOX11, FOXE3, KAT6A, SOX2, ZBTB22, ALX4, HOXA7, ARX, PURB, POU3F3, DLX2, NKX2-4, CEBPG, TSHZ1, ZBTB7C, NHLH1, TONSL, NKX1-2, YY1, ZBTB7B, HAND2, ATOH1, RERE, CDX2, BHLHE41, GSC2, ZBTB4, E4F1, FEV, SP4, E2F4, ZBTB8A, OLIG3, FOXP4, NR2F1, GBX1, CIC, HOXC12, FOXD1, SOX4, SOX18, VAX1, ZBTB9, TBX20, TP73
Column: 12864_2026_13118_MOESM8_ESM.xlsx-03000_Transcription_factors-Lynx_canadensis

Genes (194): E4F1, GATA6, SOX13, GBX1, HES5, MEF2A, KLF2, NHLH1, FOXB2, SP5, ZNF316, TBX22, HOXD9, BCL11B, NKX6-1, NKX2-1, ZBTB7A, BCL11A, ZIC2, FOXL1, POU6F2, FOXD4L1, HOXA7, FOXP1, RC3H1, OLIG2, EMX1, ZNF227, PRDM16, KLF16, ZBTB4, SHOX2, NEUROD2, NR1H2, PAX9, ETS2, EOMES, POU4F1, TBX1, CEBPA, ZBTB22, FOXP4, HOXA13, AR, FEV, BARHL2, RUNX3, CDX2, SOX21, SHOX, NPAS1, FOXO1, GBX2, TSHZ3, KMT2A, DLX2, NKX1-2, CXXC1, SRF, CREBBP, TP73, NFE2L1, ZKSCAN4, HLX, MYC, SREBF1, POU3F2, KMT2B, FOXE3, TFEB, XBP1, CUX2, POU3F3, LHX8, CDX1, EVX2, EGR1, DMRT1, TSHZ1, NKX3-2, SIX3, ZBTB7B, KDM2A, OLIG3, SOX18, ZBTB8A, FOXE1, MAF, HOXA9, PDX1, ASCL2, ZFP90, MEOX2, VAX1, ZNF777, ZNF398, BHLHE23, ZNF132, YY1, NR4A3, FOXD2, HES7, POU2F2, BHLHE41, BHLHE22, SOX10, RFX5, HOXA1, PRDM8, JUN, TBX2, NPAS3, IRF5, RB1, CIC, HOXA2, NFAT5, TFCP2, MAFB, SOX2, ZIC3, HAND2, MNX1, ZNF444, ZBTB3, NEUROG1, HOXC12, SP4, KAT6A, DMRT3, NR2F1, ATOH8, MAFA, SOX4, EN2, RAI1, EMX2, TONSL, ZNF282, GATA4, ALX4, EN1, YBX3, ZFHX4, ATOH1, SP8, FERD3L, FOXA1, SIX4, E2F4, ZIC5, NKX2-4, MYCN, NFE2L3, IRF9, UNCX, FOXD1, BACH2, ZBTB7C, GSC2, SOX11, OLIG1, PRDM6, FOXC1, NR1D1, ZBTB9, FOXF2, AEBP2, NKX2-5, RXRB, LEF1, GSX1, POU3F1, ZBTB47, SP9, TBX4, RAX, ZIC4, PTF1A, PURB, WT1, BARX1, FOXL2, NKX1-1, HOXB3, ARX, CXXC4, ZFPM1, NR2F2, SOX1, AHR, ZNF135, ZBTB40, PITX1
Column: 12864_2026_13118_MOESM8_ESM.xlsx-03000_Transcription_factors-Lynx_rufus

Paper: PMC13563790 (part 1 of 2)
